Source: Rummagene, which extracts columns of genes from supplementary tables. Genes are given as human symbols even where the study used another organism, and not in the table's order.

Genes (9): ADCY3, ALKBH5, DGCR8, FHL2, FTO, PICALM, TRMT112, YTHDF2, YTHDF3
Column: CAM4-10-98-s009.docx-0-Signature; CAM4-10-98-s008.docx-0-Gene
Caption: and hazard regression coefficients of the nine m6A‐related genes signature were shown in Table **S3**  Table S3  Click here for additional data file

Paper: PMC7826482
